Paper: PMC10551666
Source: Rummagene, which extracts columns of genes from supplementary tables. Genes are given as human symbols even where the study used another organism, and not in the table's order.

Column: cd-22-0851_supp8.xlsx-Table_S8-Unnamed_5
Caption: Click here for additional data file
Genes (2121): ABCA1, ABCF1, ABHD14A, ABHD17B, ABHD6, ABI1, ABI2, ABI3, ABLIM1, ABR, ABRACL, ACAP1, ACBD6, ACOT4, ACOXL, ACP5, ACTA2, ACTB, ACTG1, ACTL6A, ACTN4, ACTR10, ACTR1B, ACTR3, ACY1, ADAM10, ADAM12, ADAM15, ADAM19, ADAT2, ADCY3, ADD3, ADGRE1, ADGRE2, ADI1, ADIPOR1, ADNP, ADPRH, ADRM1, ADSL, ADTRP, AFAP1, AFAP1L2, AFTPH, AGPAT2, AGTRAP, AHNAK, AHR, AHSA1, AHSP, AIMP2, AJM1, AK6, AKAP11, AKAP5, AKAP7, AKAP9, AKIP1, AKIRIN2, AKR1A1, ALDOA, ALG3, ALG5, ALKBH2, ALOX5AP, ALPK1, ALPK2, AMD1, AMIGO2, ANAPC11, ANAPC16, ANKIB1, ANKLE2, ANKRD10, ANKRD12, ANKRD37, ANKRD39, ANO7, ANO8, ANP32A, ANP32E, ANTXR2, ANXA1, ANXA2, ANXA6, ANXA7, AP1B1, AP1S2, AP1S3, AP2A1, AP2M1, AP2S1, AP3S1, APBA2, APEX1, APLP2, APOBEC3C, APOBEC3F, APOBEC3G, APOL3, APRT, AQP3, ARCN1, AREG, ARF1, ARF4, ARF6, ARFGAP3, ARHGAP15, ARHGAP31, ARHGAP45, ARHGDIA, ARHGDIB, ARHGEF6, ARID5B, ARL1, ARL4A, ARL4C, ARL6IP5, ARMCX3, ARMCX6, ARNT, ARPC1B, ARPC2, ARPC3, ARPP19, ARRDC1, ARSA, ASB2, ASCC3, ASH1L, ASMTL, ASS1, ASTL, ASXL1, ATF5, ATF6, ATG101, ATG3, ATOSA, ATOX1, ATP13A3, ATP1A4, ATP1B1, ATP1B3, ATP5F1A, ATP5F1B, ATP5F1C, ATP5F1E, ATP5IF1, ATP5MC1, ATP5MC2, ATP5MC3, ATP5MF, ATP5MJ, ATP5MK, ATP5PB, ATP5PF, ATP6V0B, ATP6V0C, ATP6V0D1, ATP6V0E1, ATP6V1A, ATP6V1B2, ATP6V1D, ATP6V1E2, ATP6V1F, ATP6V1H, ATRAID, ATRX, ATXN10, B2M, B3GAT3, B3GNT2, B4GAT1, BACC1, BANF1, BANK1, BATF, BATF3, BAZ2A, BBLN, BCAS2, BCAS3, BCCIP, BCL11B, BCL2A1, BDH2, BEST4, BEX3, BFSP2, BHLHE40, BIN1, BIRC3, BLTP3B, BLVRA, BMERB1, BMS1, BOP1, BPGM, BRIX1, BRK1, BSG, BST2, BTBD2, BTBD8, BTF3, BTG1, BTG3, BTLA, BTN3A1, BTN3A2, BUD23, BUD31, BYSL, BZW1, BZW2, C11orf58, C11orf65, C14orf119, C19orf12, C19orf53, C1orf174, C21orf91, C3AR1, C3orf62, CACYBP, CADM1, CALCRL, CALM2, CALM3, CALR, CALU, CAMK4, CAMTA2, CANX, CAP1, CAPG, CAPN2, CAPN5, CAPZA2, CARD16, CARM1, CARNS1, CARS1, CASD1, CASP1, CASP4, CASP9, CAVIN3, CBLB, CBR1, CBX1, CCDC124, CCDC141, CCDC150, CCDC47, CCDC59, CCDC82, CCDC85B, CCDC86, CCL2, CCL20, CCL22, CCL4L2, CCM2, CCNC, CCND1, CCND2, CCND3, CCNG2, CCNI, CCR1, CCR4, CCR6, CCR7, CCR8, CCRL2, CCSER2, CCT2, CCT3, CCT4, CCT5, CCT6A, CCT8, CD151, CD177, CD2, CD200, CD247, CD27, CD276, CD28, CD2BP2, CD320, CD37, CD38, CD3D, CD3E, CD4, CD40LG, CD44, CD48, CD52, CD55, CD58, CD63, CD69, CD7, CD70, CD74, CD79A, CD79B, CD80, CD82, CD83, CD96, CD99, CDC25B, CDC37, CDC42, CDC42EP1, CDC50A, CDC5L, CDCA7L, CDIP1, CDK2AP2, CDK4, CDK6, CDKL2, CDKN1A, CDKN1B, CDKN2A, CDKN2B, CDKN2C, CDKN2D, CDV3, CEACAM21, CEMIP2, CENPV, CENPW, CEP128, CEP19, CERK, CERS5, CFAP54, CFAP68, CFL1, CFLAR, CHAC2, CHD4, CHFR, CHI3L1, CHI3L2, CHMP2A, CHMP2B, CHMP4B, CHMP5, CHPF, CHRNA6, CIAO2B, CIAO3, CIAPIN1, CINP, CIRBP, CISH, CKAP2, CKLF, CKLF-CMTM1, CKS2, CLASP1, CLCN3, CLEC2B, CLEC2D, CLEC7A, CLIC1, CLIC2, CLIP1, CLNK, CLSTN3, CLTA, CLTC, CLU, CMSS1, CMTM6, CMTR1, CNN2, CNOT12, CNOT3, CNOT9, CNP, COCH, COL5A1, COL5A3, COL9A2, COMMD1, COMMD8, COPB2, COPS3, COPS6, COPS8, COPS9, COPZ1, COQ8A, CORO1A, CORO1B, CORO1C, CORO6, COTL1, CPA3, CPD, CPEB4, CPNE2, CPNE7, CPSF1, CPSF6, CRADD, CREB3, CREB3L2, CREBL2, CRELD2, CREM, CRLF2, CRYBG1, CSDE1, CSF1, CSGALNACT1, CSK, CSNK1A1, CSNK1D, CSRNP1, CSRP2, CST7, CSTB, CSTF2, CSTF2T, CSTPP1, CTLA4, CTNNA1, CTNNAL1, CTNNB1, CTPS1, CTPS2, CTSA, CTSB, CTSC, CTSH, CTTN, CTTNBP2NL, CUL1, CUL9, CUTA, CUX1, CWC15, CWC27, CX3CR1, CXCR3, CXCR4, CXCR5, CXCR6, CYBA, CYFIP1, CYP51A1, CYRIB, CYSTM1, CYTH2, CYTIP, DAPK3, DAZAP1, DCAF13, DCAF8, DCPS, DCTPP1, DCUN1D5, DDB2, DDHD1, DDIT4, DDOST, DDX1, DDX10, DDX21, DDX24, DDX39A, DDX3Y, DDX5, DDX56, DDX60L, DENND2D, DENND6B, DENR, DERL1, DESI1, DGAT2, DGKE, DHRS7, DHX15, DHX36, DHX9, DIAPH1, DIPK1A, DIRAS3, DISP1, DKC1, DLGAP4, DMAC1, DNAAF10, DNAJA1, DNAJA2, DNAJB11, DNAJB5, DNAJC1, DNAJC10, DNAJC2, DNAJC3, DNMT3A, DNPH1, DNTTIP2, DOK2, DOT1L, DPH2, DPM2, DPP3, DPP4, DPPA4, DPY19L2, DPYD, DPYSL2, DR1, DRAP1, DRG1, DTX1, DUSP10, DUSP16, DUSP2, DUSP23, DUSP4, DYNC1I2, DYNC1LI2, DYNLL1, DYNLRB1, DYNLT1, EBAG9, EBI3, EBNA1BP2, EBP, EDF1, EEF1A1, EEF1B2, EEF1D, EEIG1, EEIG2, EFCAB14, EFHD2, EGR1, EGR2, EGR3, EIF1, EIF1AX, EIF1AY, EIF1B, EIF2S1, EIF3A, EIF3F, EIF3I, EIF3K, EIF3M, EIF4A1, EIF4A2, EIF4E, EIF4G1, EIF4G2, EIF4H, EIF5A, EIF6, ELOB, ELOC, ELOVL1, ELP3, ELP5, ELP6, EMC10, EMC4, EMC6, EMC7, EMC9, EMD, EML2, EML4, EMP3, ENO1, ENPP4, ENSA, ENTPD1, ENTPD6, ENY2, EP300, EPAS1, EPB41, EPB41L3, EPSTI1, ERCC1, EREG, ERG28, ERGIC2, ERH, ERI1, ERP44, ESF1, ESPL1, ESYT1, ETF1, ETNK1, ETS1, ETV7, EVI2A, EVI2B, EVL, EWSR1, EXOC4, EXOSC4, EZR, F2RL1, F5, FABP5, FAH, FAIM2, FAM117A, FAM135A, FAM169A, FAM174C, FAM177A1, FAM3C, FAM89B, FANCA, FANCI, FANK1, FARSA, FAU, FBL, FBLN5, FBLN7, FBXL15, FBXL17, FBXO2, FBXO32, FBXW7, FCER1A, FCMR, FCRL1, FERMT3, FIBP, FILIP1L, FIRRM, FKBP11, FKBP1A, FKBP2, FKBP4, FKBP5, FLNA, FLOT1, FLT1, FLT3LG, FLVCR2, FNDC3B, FOSL2, FOXO1, FOXP1, FOXP3, FRG1, FRMD4B, FSD1, FTL, FTSJ1, FUBP1, FUCA2, FUOM, FURIN, FUT7, FYB1, FYCO1, FYTTD1, G3BP1, G3BP2, GABARAP, GABARAPL1, GABPA, GABPB1, GADD45A, GADD45B, GALM, GAMT, GAN, GAR1, GARNL3, GATA3, GBP1, GBP2, GBP4, GBP5, GCA, GCC2, GCHFR, GCLC, GCNT1, GDI2, GEM, GEMIN5, GET3, GGCT, GGT1, GIMAP1, GIMAP2, GIMAP4, GIMAP5, GIMAP7, GIPC1, GLE1, GLIPR1, GLIPR2, GLO1, GLRX, GLRX3, GLT8D1, GM2A, GMFG, GMPPB, GNA15, GNAI3, GNAQ, GNB1L, GNG2, GNG8, GNL1, GNL2, GNL3, GNLY, GNPTAB, GOLGA4, GOLGB1, GOT1, GPA33, GPAA1, GPAT3, GPATCH4, GPBP1, GPR15, GPR171, GPR183, GPR25, GPR34, GRAMD1A, GRAMD2B, GRAMD4, GRB2, GRINA, GRN, GRWD1, GSTA4, GSTM4, GSTP1, GTF2A2, GTF2E2, GTF2H5, GTF2IRD2B, GTPBP4, GYG1, GYPC, GZMA, GZMK, GZMM, H1-2, H2AC16, H2AC6, H2AZ1, H3-3A, H3-3B, H3C6, HAPLN3, HARBI1, HARS1, HAVCR2, HCST, HDAC2, HDAC7, HDDC2, HDIP1, HDX, HES4, HIF1A, HIKESHI, HIPK1, HIVEP1, HIVEP3, HLA-A, HLA-B, HLA-C, HLA-DMA, HLA-DPB1, HLA-DQA1, HLA-DRA, HLA-DRB1, HLA-DRB5, HLA-E, HLA-F, HLF, HM13, HMCES, HMGA1, HMGCS1, HMGN1, HMGN3, HMGN4, HMOX1, HMSD, HNRNPA0, HNRNPA2B1, HNRNPA3, HNRNPAB, HNRNPDL, HNRNPH1, HNRNPK, HNRNPLL, HNRNPM, HNRNPR, HOOK3, HOPX, HPGD, HPS1, HS3ST3B1, HSBP1, HSD17B12, HSP90AA1, HSP90AB1, HSP90B1, HSPA4, HSPA5, HSPA8, HSPB1, HSPBP1, HSPH1, HTATSF1, HUWE1, HYAL3, HYCC2, HYOU1, IAH1, ICA1, ICAM1, ICAM2, ICAM3, ICOS, ID2, ID3, IER2, IER3, IFI27L2, IFI35, IFI44, IFI44L, IFI6, IFIH1, IFIT1, IFIT2, IFIT3, IFITM1, IFITM2, IFRD2, IFT172, IFT25, IFT27, IFT56, IGF2R, IGFBP4, IGFLR1, IKZF2, IKZF3, IKZF4, IL10, IL10RA, IL12RB1, IL12RB2, IL16, IL17A, IL17RB, IL18R1, IL1R1, IL1R2, IL1RN, IL21, IL21R, IL23A, IL26, IL27RA, IL2RA, IL2RB, IL32, IL33R, IL3RA, IL4I1, IL4R, IL6R, IL7R, ILF2, ILF3, ILK, IMP4, IMPDH2, INPP1, INPP5D, INPP5F, INSIG1, INTS2, INTS8, IPO8, IPO9, IQGAP1, IQGAP2, IRF4, IRF5, IRS2, ISG15, ISG20, ISOC1, ITFG1, ITGAE, ITGAX, ITGB1, ITGB1BP1, ITGB2, ITGB7, ITK, ITM2A, ITM2B, ITM2C, ITPA, IZUMO4, JAK1, JAKMIP1, JKAMP, JOSD2, JPT1, JSRP1, JTB, JUNB, KANSL3, KAT6B, KATNBL1, KBTBD4, KCNA3, KCNK12, KCNN4, KCTD20, KDELR2, KDM2B, KDM5B, KDM6B, KDSR, KEAP1, KHDRBS1, KIAA0232, KIAA1671, KIF26B, KIF3B, KIZ, KLC2, KLF10, KLF2, KLF3, KLF6, KLF7, KLF8, KLHL11, KLHL22, KLHL28, KLRB1, KNOP1, KPNA2, KPNA5, KRAS, KRR1, KRT10, LACC1, LAG3, LAGE3, LAIR2, LAMTOR1, LAMTOR3, LAMTOR5, LAPTM4A, LAPTM4B, LAPTM5, LAT, LAYN, LBH, LBR, LCP1, LCP2, LDHA, LDLRAD4, LDLRAP1, LEF1, LEPROT, LEPROTL1, LGALS1, LGALS12, LGALS3, LGALS8, LGALS9, LGMN, LILRA5, LIMA1, LIMD1, LIMD2, LIME1, LIMS1, LIN7C, LINC02210-CRHR1, LITAF, LMAN1, LMAN2, LMBR1L, LMBRD1, LMCD1, LMNA, LNPEP, LPAR6, LPCAT2, LPIN1, LPIN2, LPXN, LRG1, LRP10, LRPAP1, LRRC32, LRRC42, LRRC61, LRRC75A, LRRC8B, LRRFIP1, LSG1, LSM3, LSM5, LSM7, LTA, LTAP1, LTB, LTN1, LY6E, LY75, LY96, LYAR, LYN, LYPLA2, LYST, MACF1, MAD1L1, MAF, MAGED2, MAGEH1, MAK, MAL, MALT1, MAML3, MANF, MAP1LC3A, MAP2K3, MAP2K6, MAP3K8, MAP4, MAP4K3, MAP7D3, MAPK1IP1L, MAPK6, MAPKAP1, MAPKAPK2, MAPKAPK3, MAPT, MARCHF1, MARCHF3, MAT2A, MAT2B, MBIP, MBNL1, MBOAT7, MBP, MCM5, MCUB, MDFIC, MDN1, MEA1, MEAF6, MEF2A, MEOX1, MESD, METTL1, MFAP1, MFSD2A, MGAT4A, MICAL1, MICAL2, MIEN1, MIER1, MIER2, MIF, MIIP, MINDY1, MKNK1, MLEC, MLF2, MLH3, MLKL, MLST8, MMP9, MORF4L1, MORN3, MPDU1, MPRIP, MRTO4, MSI2, MSN, MT1E, MT1F, MT2A, MT3, MTDH, MTLN, MTSS1, MVP, MX1, MYADM, MYBBP1A, MYC, MYDGF, MYH9, MYL12A, MYL12B, MYL6, MYO1E, MYO1F, MYO1G, MYO5C, MZB1, NAA15, NAA16, NAA20, NAA40, NAA50, NAB1, NAB2, NABP2, NACA, NAGA, NAGK, NAMPT, NAPG, NARF, NARS1, NASP, NAXE, NCALD, NCAM1, NCAPD2, NCAPH2, NCDN, NCOA1, NCOA3, NCOR2, NDE1, NDFIP1, NDFIP2, NECAP2, NEDD8, NEDD9, NEURL4, NF1, NFAT5, NFKB1, NFKB2, NFKBIA, NFKBIB, NFKBID, NFKBIE, NFKBIZ, NHP2, NIBAN1, NICOL1, NINJ1, NINJ2, NIPA2, NKG7, NLE1, NLRC3, NLRP2, NME2, NOB1, NOC2L, NOL10, NOL3, NOL7, NOLC1, NOMO1, NONO, NOP10, NOP14, NOP16, NOP53, NOP58, NPIPB11, NPM1, NPM3, NPTN, NR1H2, NR2C2AP, NR4A1, NR4A2, NR4A3, NRBP1, NSF, NSFL1C, NSMCE1, NTRK1, NUCKS1, NUCLEOLIN, NUDC, NUDT4, NUFIP1, NUMA1, NUP35, NUTF2, NXT1, OAS1, OASL, OAZ1, ODC1, ODF2L, OGA, OGFOD1, OGFOD3, OLFM2, OPTN, OR3A2, ORC1, ORMDL2, ORMDL3, OS9, OSTC, OSTM1, OTUB1, OTUD5, P2RX4, P2RY8, P3H1, P4HA1, PA2G4, PAAF1, PABPC1, PACS1, PAFAH1B1, PAG1, PAIP2, PAK1IP1, PALLD, PAPOLA, PARP14, PARP8, PARVB, PASK, PBXIP1, PCBD1, PCBP1, PCBP3, PCED1B, PCF11, PCMT1, PCNX1, PDAP1, PDCD1, PDCD10, PDCD4, PDCD5, PDCD6, PDE3B, PDE4A, PDE4B, PDGFA, PDIA3, PDIA4, PDIA6, PDIK1L, PDLIM7, PEBP1, PELI1, PER1, PERP, PES1, PEX10, PFAS, PFDN1, PFDN2, PFDN4, PFDN5, PFDN6, PFN1, PGAM1, PGBD2, PGD, PGK1, PGM1, PGM2L1, PGM3, PHACTR2, PHAX, PHF11, PHF19, PHF21A, PHIP, PHKB, PHKG1, PHLDA1, PHLDA2, PHPT1, PHTF2, PI16, PIGK, PIGS, PIGX, PIK3IP1, PIM1, PIM2, PIM3, PIN1, PIP5K1B, PITPNB, PITPNM2, PKIB, PKM, PLA2G4C, PLAAT3, PLAAT4, PLAGL1, PLEK, PLEKHF1, PLEKHG2, PLEKHM2, PLK3, PLP2, PLPP1, PLPP5, PML, PMM1, PMVK, PNKP, PNO1, PNP, PNRC1, POGLUT2, POLB, POLD2, POLR1C, POLR1F, POLR2A, POLR2E, POLR2F, POLR2G, POLR2H, POLR2I, POLR2K, POLR2L, POLR3G, POLR3GL, POLR3H, POMP, POMT2, POP4, POP5, POP7, POU2F2, PPA1, PPARA, PPARG, PPIA, PPIB, PPIL1, PPM1G, PPME1, PPP1CA, PPP1CB, PPP1R11, PPP1R12B, PPP1R7, PPP2R1A, PPP2R2D, PPP2R5C, PPP4R2, PPP5C, PRDM1, PRDM2, PRDX1, PRELID3B, PRF1, PRKACB, PRKAR1B, PRKCD, PRKDC, PRMT1, PRMT5, PRNP, PROCR, PRPF38A, PRPF6, PRR13, PRRC2A, PRRG3, PRRG4, PSAP, PSEN2, PSMA3, PSMA4, PSMA5, PSMA7, PSMB1, PSMB10, PSMB2, PSMB3, PSMB4, PSMB5, PSMB6, PSMB7, PSMB8, PSMB9, PSMC1, PSMC2, PSMC3, PSMC4, PSMC5, PSMD1, PSMD11, PSMD12, PSMD13, PSMD14, PSMD2, PSMD3, PSMD4, PSMD6, PSMD7, PSMD8, PSME1, PSME2, PSME3, PSMF1, PSMG1, PTBP1, PTGER2, PTGER4, PTMA, PTMS, PTP4A3, PTPA, PTPN1, PTPN11, PTPN6, PTPN7, PTPRA, PTPRC, PTPRCAP, PTRHD1, PTTG1, PUF60, PUM3, PYCARD, PYCR3, PYHIN1, QPRT, QSOX1, QTGAL, R3HCC1, RAB10, RAB11FIP1, RAB2A, RAB33A, RAB37, RAB5IF, RAB8A, RAB9A, RABGAP1L, RAC1, RAC2, RACK1, RAD23A, RAD23B, RALY, RAMAC, RAN, RANBP1, RANBP10, RANBP9, RAP1A, RASA3, RASAL1, RASGEF1A, RASGRF2, RASGRP1, RASGRP2, RASSF2, RASSF5, RBBP7, RBBP8, RBKS, RBM10, RBM17, RBM18, RBM19, RBM28, RBM3, RBM4, RBM42, RBM47, RBM8A, RBMX, RBPJ, RBX1, RC3H1, RCAN2, RCAN3, REL, RELB, RER1, RESF1, RETREG3, REX1BD, RFTN1, RGCC, RGL4, RGMB, RGS1, RGS14, RGS3, RGS6, RHBDD2, RHEB, RHOA, RHOG, RHOH, RIC8A, RILPL2, RIN3, RING1, RIOK1, RIOK3, RIPOR2, RNASEH2C, RNF114, RNF115, RNF125, RNF130, RNF141, RNF149, RNF167, RNF181, RNF19A, RNF213, RNF215, RNF216, RNF5, RNFT1, RNH1, RNPS1, RORA, RORC, RPLP0, RPLP1, RPLP2, RPSA, RRAGB, RRP1, RRP12, RRP15, RRP7A, RRP9, RRS1, RSAD2, RSL1D1, RSU1, RTCA, RTCB, RTF2, RTKN2, RTN3, RTN4, RTRAF, RUNX3, RUVBL2, RWDD1, S100A10, S100A11, S100A12, S100A2, S100A4, S100A6, S1PR1, S1PR4, SAMD9, SAMHD1, SAMSN1, SAR1B, SARAF, SASH3, SAT1, SATB1, SBNO1, SCAF11, SCAMP2, SCAMP3, SCFD2, SCRN1, SDC4, SDCBP, SDF2L1, SDF4, SEC11A, SEC11C, SEC13, SEC14L1, SEC24A, SEC61B, SEC61G, SEC62, SEH1L, SELENOH, SELENOK, SELENOM, SELENOS, SELENOT, SELL, SELP, SELPLG, SEM1, SEMA4D, SEMA7A, SEPHS2, SEPTIN11, SEPTIN7, SEPTIN8, SEPTIN9, SERBP1, SERF2, SERINC2, SERPINB1, SERPINB9, SERPINE2, SERPINH1, SERTAD1, SESN3, SET, SF1, SF3B1, SF3B4, SF3B5, SFPQ, SGF29, SGPP1, SGPP2, SH2D1A, SH2D2A, SH2D3C, SH3BGRL3, SHKBP1, SIL1, SIRPG, SIT1, SKA2, SKAP1, SKIC8, SKP1, SLA, SLAMF1, SLAMF6, SLC12A2, SLC12A6, SLC16A3, SLC1A4, SLC1A5, SLC27A2, SLC29A1, SLC29A3, SLC2A3, SLC35A4, SLC35B1, SLC35F2, SLC35G2, SLC37A1, SLC39A1, SLC39A7, SLC39A8, SLC3A1, SLC3A2, SLC41A1, SLC43A2, SLC43A3, SLC44A2, SLC45A1, SLC49A4, SLC4A2, SLC5A3, SLC5A6, SLC75A1, SLC7A1, SLC7A5, SLCO4A1, SLFN12, SLFN5, SMAD7, SMARCA5, SMARCAD1, SMARCB1, SMARCC1, SMC5, SMCHD1, SMIM10L1, SMIM12, SMIM13, SMIM29, SMIM30, SMS, SNAP23, SNRNP48, SNRNP70, SNRPA1, SNRPB, SNRPB2, SNRPC, SNRPD1, SNRPE, SNRPG, SNU13, SNX10, SNX11, SNX17, SNX5, SNX9, SOCS1, SOCS2, SORL1, SOX4, SPATS2L, SPCS1, SPCS2, SPI1, SPINT2, SPN, SPOCK2, SPP1, SPPL2A, SPRYD3, SPTAN1, SQLE, SQSTM1, SRA1, SREK1, SRGN, SRM, SRP14, SRP54, SRP68, SRP72, SRP9, SRPRB, SRRT, SRSF1, SRSF10, SRSF2, SRSF3, SRSF6, SRSF7, SRSF8, SSR3, SSR4, SSRP1, SSTR2, ST6GAL1, ST6GALNAC4, ST7, STAC, STAG2, STAM, STAP2, STARD3NL, STAT2, STAT3, STAT4, STIP1, STK17A, STK17B, STK26, STK4, STRAP, STRIP2, STX16, STYX, SUB1, SULF2, SUMF2, SUMO2, SUPT20H, SUPT5H, SURF4, SUSD3, SYNCRIP, SYNE1, SYNE2, SYNGR2, SYNGR3, SYT14, SYTL2, SYTL3, SZRD1, TAF15, TAGLN2, TALDO1, TANK, TAP1, TAPBP, TASOR, TBC1D10A, TBC1D10C, TBC1D4, TBC1D8, TBCB, TBCD, TBKBP1, TBL3, TC2N, TCF25, TCF7, TCP1, TCTN3, TDG, TENT5C, TERF2IP, TESC, TFG, TFRC, TGIF1, THADA, THOC6, THRAP3, THYN1, TIGIT, TLCD3B, TLE5, TLN1, TLR1, TM2D2, TM2D3, TMA16, TMA7, TMBIM6, TMCO1, TMED10, TMED2, TMED3, TMED4, TMED8, TMED9, TMEM106C, TMEM14A, TMEM167B, TMEM208, TMEM217, TMEM242, TMEM256, TMEM258, TMEM44, TMEM50A, TMEM59, TMPRSS6, TMSB10, TMSB4X, TMT1A, TMX1, TMX4, TNF, TNFAIP3, TNFAIP8, TNFRSF10A, TNFRSF11A, TNFRSF12A, TNFRSF13B, TNFRSF18, TNFRSF1B, TNFRSF25, TNFRSF4, TNFRSF8, TNFRSF9, TNFSF10, TNFSF13B, TNFSF14, TNIP1, TNIP2, TNIP3, TNK2, TNS3, TOGARAM1, TOLLIP, TONSL, TOP1, TOR1AIP2, TPM3, TPM4, TPMT, TPP1, TPRG1, TPSAB1, TPT1, TPX2, TRA2B, TRAF1, TRAF2, TRAF3, TRAF3IP3, TRAF4, TRAF5, TRANK1, TRAPPC1, TRAPPC4, TRAT1, TREM1, TRERF1, TRIB1, TRIB2, TRIB3, TRIM14, TRIM2, TRIM22, TRIM23, TRIM27, TRIM33, TRIM69, TRIP10, TRMT112, TRMT2A, TRPC4AP, TSC22D1, TSC22D3, TSHR, TSLIG1, TSLIG3A, TSPAN14, TSPAN3, TSPAN33, TSPAN5, TSPYL2, TSR1, TTBK1, TTC1, TTC3, TTC38, TTF2, TTN, TUBA1A, TUBA1B, TUBA1C, TUBA4A, TUBB, TUBB2A, TUBB4B, TWF2, TWNK, TXLNA, TXN, TXNDC11, TXNDC15, TXNDC17, TXNIP, TXNL1, TXNL4A, TYMP, TYROBP, TYW3, UBA1, UBA52, UBASH3A, UBASH3B, UBB, UBC, UBE2A, UBE2D2, UBE2D3, UBE2E3, UBE2G2, UBE2I, UBE2L6, UBE2N, UBE2S, UBE4A, UBL3, UBR5, UBTF, UCHL3, UCK2, UEVLD, UFD1, UGP2, ULK3, UNC119, UPP1, UQCC3, USO1, USP12, USP15, USP28, USP39, USP47, USP51, UTP11, UTP18, UTP20, UTP4, UTRN, UXS1, VAMP8, VAPA, VASP, VAV3, VCF1, VCP, VDR, VEGFB, VEZT, VGLL4, VHL, VIM, VMA21, VMP1, VPS16, VPS25, VSIR, WARS1, WBP4, WDR1, WDR12, WDR18, WDR3, WDR36, WDR43, WDR46, WDR77, WDR83OS, WHRN, WIPF1, WIPI1, WLS, WSB1, WSB2, XBP1, XPNPEP1, XRCC5, XRCC6, YARS1, YBX1, YES1, YIF1A, YIPF3, YIPF6, YLPM1, YPEL3, YWHAE, YWHAG, YWHAQ, YWHAZ, ZBED2, ZBTB32, ZBTB33, ZBTB34, ZBTB38, ZBTB7B, ZBTB8A, ZC2HC1A, ZC3H12A, ZC3H12D, ZC3H15, ZCCHC10, ZDHHC24, ZFAND5, ZFP36, ZFP36L1, ZFP36L2, ZFR, ZFY, ZMIZ1, ZMPSTE24, ZMYM2, ZNF100, ZNF101, ZNF185, ZNF20, ZNF234, ZNF250, ZNF280B, ZNF282, ZNF292, ZNF331, ZNF410, ZNF467, ZNF511, ZNF528, ZNF565, ZNF593, ZNF627, ZNF638, ZNF69, ZNF791, ZNF800, ZNF813, ZNF83, ZNF831, ZNFX1, ZNRD2, ZYG11B, ZYX, ZZEF1

Column: cd-22-0851_supp9.xlsx-Table_S9-Unnamed_5
Caption: Click here for additional data file
Genes (1477): ABCC5, ABHD13, ABI3, ACBD3, ACOT11, ACOT4, ACP5, ACTB, ACTG1, ADA, ADAM12, ADAM19, ADAM28, ADAMTS6, ADAMTSL5, ADAT2, ADCY3, ADGRG1, ADO, ADTRP, AFAP1L2, AGAP1, AGFG1, AGTRAP, AHCTF1, AHI1, AHNAK, AHR, AIP, AKAP5, AKAP7, AKR1A1, ALDOA, ALOX5AP, ANKMY2, ANKRD11, ANKRD28, ANLN, ANP32E, ANXA1, ANXA2, ANXA5, AOAH, AP1AR, AP2S1, APLP2, APOBEC3C, APOBEC3F, APOBEC3G, APOBEC3H, APOC1, APOD, APP, AREG, ARF4, ARF6, ARGLU1, ARHGAP30, ARHGAP9, ARHGDIB, ARID4B, ARID5B, ARK2N, ARL3, ARL4C, ARL5B, ARL6IP1, ARL8B, ARPC1B, ARPC2, ARPC5, ARPC5L, ARPP19, ARSK, ASAP1, ASB2, ASCC2, ASL, ASPM, ASPSCR1, ASXL2, ATF6B, ATOX1, ATP13A2, ATP1B1, ATP1B3, ATP5F1A, ATP5F1B, ATP5F1E, ATP5MC1, ATP5MC2, ATP5MC3, ATP5ME, ATP5MG, ATP5MJ, ATP5MK, ATP5PD, ATP6V0C, ATP6V1G2, ATP8B4, ATRX, AURKA, AURKB, B2M, B3GNT2, B4GALT3, B9D2, BANF1, BASP1, BATF, BAZ1A, BBIP1, BBLN, BCAS3, BCAT1, BCL11B, BCL2L11, BCL2L12, BCL3, BCORL1, BCR, BECN1, BEX3, BHLHE40, BIRC3, BIRC5, BLM, BLOC1S2, BLVRB, BOLA2-SMG1P6, BORA, BRCA1, BRK1, BSG, BST2, BTF3, BTG1, BTG3, BTLA, BTN3A2, BUB1, BUB3, BUD23, BUD31, BZW2, C11orf58, C12orf75, C16orf54, C18orf32, C1orf162, C1orf21, C20orf204, CACFD1, CACYBP, CADM1, CALHM2, CALM3, CALR, CAMK1, CAMTA2, CAPG, CARD16, CARHSP1, CASP3, CBLB, CCDC167, CCDC50, CCDC80, CCL20, CCL3, CCL3L1, CCL4, CCL4L2, CCL5, CCNA2, CCNB1, CCNB1IP1, CCNB2, CCND2, CCND3, CCNH, CCPG1, CCR1, CCR5, CCR6, CCT3, CCT5, CCT6A, CCT8, CD109, CD151, CD226, CD24, CD27, CD28, CD2BP2, CD300A, CD38, CD3D, CD3E, CD3G, CD40LG, CD44, CD47, CD52, CD53, CD55, CD63, CD69, CD7, CD70, CD74, CD79B, CD81, CD82, CD83, CD8A, CD8B, CD8B2, CD96, CD99, CD99L2, CDC20, CDC42EP3, CDC42SE1, CDC50A, CDCA2, CDCA3, CDCA7, CDCA7L, CDCA8, CDK1, CDK14, CDK20, CDK2AP2, CDK6, CDKN1A, CDKN2C, CDKN3, CDT1, CEBPD, CELF2, CEMIP2, CENPA, CENPE, CENPF, CENPH, CENPK, CENPM, CENPN, CENPW, CEP15, CEP55, CEP57L1, CES1, CFAP57, CFLAR, CHD9, CHI3L1, CHI3L2, CHLSN, CHM, CHN1, CHST12, CHST2, CHURC1, CIAO2A, CIAO2B, CIB1, CIMIP2B, CISH, CKAP2L, CKS1B, CKS2, CLDND1, CLEC2B, CLIC1, CLNK, CLNS1A, CLSPN, CLTA, CLTB, CLU, CMTM6, CMTM7, CNIH1, CNN2, CNOT9, CNP, COG5, COL6A3, COPE, COPG2, COPZ1, CORO1A, COTL1, CPA5, CPM, CPNE1, CPNE2, CPNE3, CPNE7, CRACDL, CREB3L4, CREB5, CRELD2, CREM, CRKL, CRTAM, CSF1, CSF3R, CSGALNACT1, CSK, CSNK1D, CSNK1G3, CST7, CTHRC1, CTLA4, CTNNA1, CTNNB1, CTSA, CTSC, CTSH, CTSL, CTSW, CUTA, CXCL13, CXCR3, CXCR4, CXCR6, CXXC5, CYBA, CYP1B1, CYRIA, CYTH3, DAPK2, DBN1, DDIT4, DDX21, DDX23, DEGS1, DEK, DENND11, DENND2D, DENND5A, DEPDC1, DEPDC1B, DESI1, DGKZ, DIP2C, DKC1, DLGAP5, DMC1, DNAJA1, DNAJB1, DNAJB11, DNMT3A, DNPH1, DOCK10, DOHH, DPF2, DPP3, DPP4, DRAXIN, DSP, DTHD1, DTL, DUSP1, DUSP16, DUSP2, DUSP4, DUSP6, DUSP8, DYNLL1, DYNLRB1, EBNA1BP2, ECE1, ECT2, EDARADD, EEF1A1, EEF1D, EEF1G, EEF2, EEIG1, EGR1, EGR2, EGR3, EIF1, EIF1AY, EIF2AK2, EIF2S2, EIF3A, EIF3H, EIF3J, EIF3M, EIF4G1, EIF5A, EIF5A2, EIF5B, ELAPOR1, ELL2, ELOB, ELOVL4, EMB, EMC3, EMD, EMP1, EMP3, ENC1, ENO1, ENSA, ENTPD1, EOMES, EPHA1, EPHA4, EPSTI1, ERAP2, ERCC6L, ERGIC3, ERP29, ESYT2, ETV7, EVI2A, EVI2B, EWSR1, EXD2, F2R, F5, FABP5, FAF1, FAM174B, FAM3C, FANCL, FAR2, FARSA, FAU, FBXL16, FBXL20, FBXO36, FBXO43, FBXO44, FBXO6, FCGR3A, FCRL3, FCRL6, FGFBP2, FGFR1, FGR, FIBP, FILIP1L, FKBP11, FKBP1A, FKBP1B, FKBP2, FKBP3, FKBP5, FLNA, FLOT1, FNDC3B, FOS, FOSB, FOXM1, FOXP3, FRAT1, FRMD4B, FSD1, FTL, FURIN, FUS, FUT8, FUZ, FXYD5, FYB1, FYCO1, FYN, GABARAP, GABARAPL2, GALM, GALNT2, GATA3, GBP1, GBP2, GBP3, GBP4, GBP5, GCHFR, GEM, GFOD1, GFOD2, GGH, GIMAP1, GIMAP2, GIMAP4, GIMAP5, GIMAP7, GINS2, GLA, GLIPR1, GLIPR2, GLRX3, GLUL, GMDS, GMFG, GNA12, GNA15, GNAI2, GNG10, GNG2, GNG4, GNG8, GNL3, GNLY, GNPTAB, GOLIM4, GPAT2, GPAT3, GPR137B, GPR155, GPR171, GPR183, GPR25, GPRIN3, GPSM2, GRINA, GRK6, GSPT1, GSTM1, GSTP1, GTF2A2, GTF2H5, GTF3C1, GTPBP1, GTPBP8, GTSE1, GUSB, GYG1, GZMA, GZMB, GZMH, GZMK, GZMM, H2AC17, H2AC4, H2BC15, H2BC9, H3-3A, H3-3B, H3C2, H3C8, HACD1, HAPLN3, HAVCR2, HCST, HDAC7, HDAC9, HDDC2, HDLBP, HECTD2, HERC5, HERC6, HERPUD1, HGH1, HIC1, HIF1A, HIPK2, HIVEP1, HJURP, HLA-A, HLA-B, HLA-C, HLA-DMA, HLA-DPA1, HLA-DPB1, HLA-DQA1, HLA-DQA2, HLA-DQB1, HLA-DRA, HLA-DRB1, HLA-DRB5, HLA-E, HLA-F, HLA-G, HM13, HMGA1, HMGB2, HMGB3, HMGCS1, HMGN2, HMGN3, HMMR, HMOX1, HNRNPA1, HNRNPA3, HNRNPC, HNRNPH2, HNRNPLL, HNRNPR, HOPX, HOXB2, HSBP1, HSP90AA1, HSP90AB1, HSP90B1, HSPA1A, HSPA1B, HSPA4, HSPA5, HSPA6, HSPB1, HSPBP1, HSPH1, HTT, ICA1, ICAM2, ICOS, ID2, ID3, IFI16, IFI27L2, IFI35, IFI44, IFI44L, IFI6, IFIT1, IFIT3, IFITM1, IFITM3, IFNG, IGFLR1, IKZF2, IKZF3, IKZF4, IL10, IL10RB, IL17A, IL18RAP, IL21R, IL26, IL2RA, IL2RB, IL2RG, IL32, IL4R, IL6ST, IL7, IL7R, INPP1, INPP5D, INPP5F, IPCEF1, IQGAP2, IRF1, IRF4, IRF7, IRF8, IRS2, ISG15, ISG20, ISY1, ITGA2, ITGA6, ITGAE, ITGB2, ITGB8, ITM2C, JAK1, JAML, JARID2, JMJD7-PLA2G4B, JPT1, JUNB, KATNB1, KBTBD8, KCNA3, KDELR1, KDELR2, KDM2A, KDM6B, KHDC4, KIAA0319L, KIF13B, KIF14, KIF15, KIF20A, KIF21A, KIF23, KIF2C, KIF4A, KIFC1, KIFC3, KIR2DL3, KIR2DL4, KIR3DL1, KIT, KLF2, KLF3, KLF6, KLF9, KLHDC7B, KLHL15, KLRB1, KLRC1, KLRC2, KLRD1, KNL1, KNSTRN, KPNA2, KRT10, KRT14, KRT6A, KRT7, KRT81, KRT86, KRTCAP2, LAG3, LAIR1, LAIR2, LAMTOR2, LAT, LAT2, LATS1, LAYN, LBH, LCP1, LCP2, LDHA, LDLRAD4, LEPROTL1, LGALS3, LHFPL6, LIMD2, LIME1, LIMK2, LIMS1, LIN54, LITAF, LMAN1, LMCD1, LMNB1, LMO4, LONRF1, LRP12, LRRC2, LRRC45, LRRN3, LSM2, LSM5, LSM6, LSP1, LTAP1, LTB, LY6E, LYN, LYST, MAD2L1, MAD2L2, MAF, MAGED2, MAMDC4, MANF, MAP1LC3A, MAP1LC3B, MAP2K2, MAP2K3, MAP3K8, MAP4K1, MAP4K4, MAST4, MATK, MBNL2, MCL1, MCM2, MCM4, MCM5, MCM6, MCM7, MCTP2, MDM2, MDP1, MED24, MED25, METTL1, MGAT4A, MGLL, MICAL2, MICALL2, MIEN1, MIF, MKI67, MKNK2, MLF2, MLH3, MND1, MNMIP1, MPG, MPHOSPH9, MPP7, MROH8, MS4A6A, MT1E, MT1F, MT1X, MT2A, MTA2, MTSS1, MVP, MX1, MYADM, MYL12A, MYL6, MYL6B, MYL9, MYO19, MYO1E, MYO5B, MYO7A, MYOM1, MYOM2, NAB1, NAB2, NAMPT, NANS, NAP1L4, NAPSA, NASP, NBPF19, NCAPG, NCAPH, NCF1, NCF4, NCKAP1, NCOR2, NCR1, NDFIP2, NEBL, NEDD9, NEK2, NEK6, NELL2, NFATC2, NFKB2, NFKBIB, NFKBID, NFKBIZ, NFYC, NIBAN1, NIBAN2, NICOL1, NKAPD1, NKG7, NME2, NMNAT1, NOP10, NOP53, NOP58, NOPCHAP1, NPC2, NPDC1, NPEPL1, NPM1, NPW, NR4A1, NR4A2, NR5A2, NRM, NSMCE1, NSRP1, NT5E, NTPCR, NTRK2, NUCKS1, NUCLEOLIN, NUDT14, NUDT22, NUDT7, NUF2, NUP155, NUSAP1, NXT1, OAS1, OAS2, OAS3, OASL, OAZ1, ODF2, OPCML, OPTN, ORAI1, OVCA2, P2RY1, P2RY8, PA2G4, PAK2, PARP6, PARP8, PARP9, PAXIP1, PBK, PCED1B, PCGF6, PDAP1, PDCD1, PDCD10, PDCD1LG2, PDCD4, PDE4B, PDE4D, PDE4DIP, PDE6G, PDE7B, PDGFA, PDIA3, PDIA6, PDLIM1, PDLIM2, PDLIM4, PEBP1, PELI1, PERP, PFDN2, PFDN4, PFKFB2, PGAM1, PGK1, PHACTR2, PHF11, PHF19, PHGDH, PHLDA1, PHLDB2, PHLPP1, PHPT1, PHYKPL, PIGX, PIK3AP1, PIK3CD, PIK3IP1, PILRB, PIMREG, PIP5K1B, PITPNM2, PKM, PLA2G4C, PLAAT4, PLAU, PLCG1, PLCL2, PLEC, PLEK, PLEKHA1, PLEKHF1, PLK1, PLP2, PLPP1, PLS3, PLSCR1, PLXNB2, PLXNC1, PMEPA1, PMP22, PNP, POLB, POLD2, POLR2H, POLR2J, POLR3E, POLR3K, POMP, PON2, POP7, POU2AF1, POU2F2, POU3F1, POU5F1, PPA1, PPDPF, PPIE, PPM1G, PPP1R14B, PPP1R16B, PPP1R18, PPP2R5C, PPP4R2, PQBP1, PRAM1, PRDM1, PRDM15, PRDM5, PRELID3B, PREP, PRF1, PRKAB1, PRKAR1A, PRKCH, PRKD3, PRMT1, PRNP, PROCA1, PROX2, PRPF19, PRR5L, PRRG4, PRSS23, PSD3, PSMA4, PSMA7, PSMB1, PSMB10, PSMB3, PSMB6, PSMB7, PSMB8, PSMB9, PSMC3IP, PSMC5, PSMD11, PSMD13, PSMD2, PSMD7, PSMD8, PSME2, PSME4, PSMF1, PSMG2, PSPC1, PTGER2, PTGFRN, PTGIS, PTK2B, PTMA, PTMS, PTPN11, PTPN6, PTPN7, PTPRC, PTPRCAP, PTRHD1, PTTG1, PWP1, PXN, QSER1, RAB10, RAB11B, RAB1A, RAB27A, RAB37, RAB38, RAB3GAP1, RAB5C, RABAC1, RAC2, RACGAP1, RACK1, RAD21, RAD52, RAI2, RALA, RAN, RANBP1, RAP1A, RAP1B, RASA2, RASA3, RASGEF1B, RASGRP2, RASSF1, RASSF5, RBCK1, RBIS, RBL2, RBM4, RBM8A, RBMS3, RBPJ, RCAN1, RCAN2, RDH10, REEP2, REEP5, REL, RELB, RESF1, RFLNB, RGCC, RGL4, RGS1, RGS10, RGS13, RGS16, RGS2, RGS3, RGS9, RHOA, RHOB, RILPL1, RILPL2, RIN2, RIN3, RIOK3, RNASE1, RNASEH2A, RNASEK, RNF125, RNF157, RNF181, RNF19A, RNF213, RNF32, RNPS1, RORA, RORC, RPLP0, RPLP2, RRAS, RSAD2, RTN4R, RTP4, RUMY2, RUNX3, RUVBL2, S100A10, S100A11, S100A4, S100A6, S1PR2, SACK1D, SAFB2, SAMD1, SAMD3, SAMSN1, SASH3, SBF2, SBNO2, SCAMP2, SCML4, SCPEP1, SCX, SDC4, SDCBP, SDF2L1, SDF4, SEC11A, SEC11C, SEC14L1, SEC61B, SEC61G, SELENOH, SELENOP, SELL, SELPLG, SEM1, SEMA4A, SEPHS1, SEPHS2, SEPTIN9, SERBP1, SERF2, SERPINB1, SERPINB9, SERPINE2, SERPINH1, SESN3, SF3B2, SF3B6, SFPQ, SGF29, SGO1, SGO2, SGTA, SH2D1A, SH2D1B, SH2D2A, SH3BGRL3, SH3BP5, SHC4, SHCBP1, SHISAL2A, SIRPG, SKA1, SKA2, SLA, SLAIN1, SLAMF7, SLC16A3, SLC1A2, SLC1A4, SLC1A5, SLC27A2, SLC29A3, SLC2A3, SLC39A1, SLC39A7, SLC3A2, SLC41A3, SLC4A2, SLC67A1, SLC7A5, SLC7A6, SLF2, SLX9, SMAD3, SMARCA5, SMC2, SMC4, SMCO4, SMG8, SMIM14, SMOX, SMS, SNAP47, SNRNP200, SNRPA, SNRPD2, SNRPE, SNRPF, SNRPG, SNTB1, SNTB2, SNX14, SNX9, SOCS1, SOCS3, SOS2, SOX4, SP140, SPAG5, SPAG9, SPATA24, SPC24, SPECC1, SPEN, SPNS3, SPOCK2, SPON2, SPP1, SPRY1, SPTBN1, SQSTM1, SRA1, SRGAP3, SRGN, SRP14, SRP19, SRP54, SRPRB, SRRT, SRSF10, SRSF2, SRSF7, SSBP3, SSR2, SSR3, SSTR2, ST6GAL1, STAC, STAG3, STARD3NL, STAT1, STAT3, STIL, STING1, STIP1, STK11, STK17B, STMN1, STX11, STYK1, STYX, SUB1, SYNGR2, SYNJ2, SYNRG, SYTL1, SYVN1, SZRD1, TADA3, TAF15, TAGAP, TAGLN2, TANK, TARS3, TBC1D10C, TBC1D4, TBCA, TBL1X, TC2N, TCP1, TENT5C, TES, TESK1, TEX30, TFRC, TG, TGFBR3, TGIF1, THAP4, THEMIS, TIAM1, TIFA, TIGIT, TIMD4, TIMELESS, TK1, TLN1, TM2D3, TM9SF1, TMBIM6, TMED10, TMED4, TMED9, TMEM101, TMEM106B, TMEM115, TMEM117, TMEM123, TMEM141, TMEM14B, TMEM167A, TMEM208, TMEM218, TMEM230, TMEM35B, TMEM9B, TMIGD2, TMPRSS3, TMSB10, TMSB4X, TMX4, TNF, TNFRSF10A, TNFRSF12A, TNFRSF14, TNFRSF18, TNFRSF1B, TNFRSF4, TNFRSF8, TNFRSF9, TNFSF10, TNFSF13B, TNFSF14, TNFSF4, TNIP3, TNS3, TOB1, TOGARAM2, TOM1L2, TOP2A, TOX, TOX2, TP53I13, TP73, TPM4, TPT1, TPX2, TRAF5, TRAT1, TRIM21, TRIM22, TRIM34, TRIP12, TRIR, TRMT112, TROAP, TRPC4AP, TRPS1, TSC22D1, TSC22D3, TSEN2, TSHZ2, TSPAN13, TSPAN17, TSPYL5, TTC39C, TTC8, TTK, TTLL12, TUBA4A, TUBB, TUBB2A, TUBB4A, TUBB4B, TULP4, TXNDC17, TXNIP, TYMP, TYMS, UBA5, UBALD2, UBASH3B, UBB, UBC, UBE2B, UBE2C, UBE2D3, UBE2E3, UBE2F, UBE2I, UBE2J1, UBE2L3, UBE2L6, UBE2N, UBE2S, UBE2V1, UBL3, UBL7, UBR7, UBXN1, UFC1, UHMK1, UPP1, USO1, USP1, USP11, USP18, USP20, USP27X, USP28, USP47, USP5, UTS2, VARS1, VASP, VAV3, VDR, VEGFA, VIM, VIPR2, VPS33B, VPS37B, VSIG10L, VTI1B, VWA5A, WARS1, WDCP, WDR36, WDR83OS, WIPF1, WIPF3, WLS, XAF1, XBP1, XCL1, XCL2, YARS1, YBX1, YEATS4, YIF1B, YIPF3, YLPM1, YWHAE, YWHAQ, YWHAZ, ZBED2, ZBED5, ZBTB32, ZBTB38, ZEB2, ZFAND2A, ZFAND2B, ZFAND3, ZFP3, ZFP36, ZFP36L1, ZFP36L2, ZMAT2, ZMIZ1, ZNF266, ZNF267, ZNF502, ZNF580, ZNF609, ZNF638, ZNF683, ZNF765, ZNRF1, ZSWIM6, ZWINT
